Paper: PMC11407769
Source: Rummagene, which extracts columns of genes from supplementary tables. Genes are given as human symbols even where the study used another organism, and not in the table's order.

Column: elife-92173-fig3-data1.xlsx-Sheet1-Supplemental_Table_7_-_Relating_to_Figure_3A_and_3B
Genes (128): AACS ACSS1 ACSS2 ADHFE1 AGT AIFM3 ALDH18A1 ALDH1L2 AMOT APOE AQP4 ASNS BBOX1 BCAN BTBD17 BTD CALCRL CARS1 CLCN2 CLDN10 CLU CMTM5 CNN1 CST3 CTH CYB5R1 CYB5R2 DAO DHRS1 DHTKD1 ECHDC2 EIF2B2 EIF2B4 EIF2B5 ENTPD2 EPHX1 EPHX2 EPRS1 ETNPPL F3 FASN FTL GLDC GLUL GPC5 GSTM1 GSTM4 GSTM5 GSTT1 HMGCS1 HMOX1 HSD11B1 IDI1 IGSF1 IGSF11 ITGA5 KLHDC7A LARS1 LGI4 LMCD1 LRP4 LRRC8A MERTK MFAP3 MFGE8 MICAL1 MOXD1 MSMO1 MTHFD2 MVD MYORG NAAA NARS1 NDE1 NDRG2 NES NIBAN1 PADI2 PCK2 PHGDH PLIN3 PLPP4 PPP1R3G PRDX6 PREX2 PSAT1 PSPH PYCR1 PYGM RAB13 RBM3 RCC2 S100A13 S100A16 SARDH SCRG1 SERPINA6 SERPINH1 SHMT2 SLC1A2 SLC1A4 SLC1A5 SLC20A1 SLC20A2 SLC22A4 SLC26A6 SLC38A2 SLC38A3 SLC39A12 SLC3A2 SLC6A11 SLC7A1 SLC7A10 SLC7A11 SLC7A3 SLC7A5 SLC7A6 SLCO1C1 SNTA1 SPARC SUGCT TFRC TMEM229A TNC TST TTYH1 TTYH3 VLDLR

Column: elife-92173-fig3-data1.xlsx-Sheet1-Unnamed_10
Genes (36): ACAA2 ALDH2 APOA4 ATP6AP2 CELSR2 CFB CHL1 CLSTN1 CLTC CNTN2 CSF1R CTSB CTSD EGFR GLUL GM2A H1-3 HEXA HNRNPA2B1 HPX HSP90AA1 INSRR ISYNA1 LIFR LUZP2 NRCAM PLA2G7 PZP RANBP1 RBP1 SCG3 SERPINA6 TMSB4X TNFRSF21 TUBA1A YWHAZ

Column: elife-92173-fig5-data1.xlsx-Sheet1-Supplemental_Table_9_-_Relating_to_Figure_5
Genes (29): ALDH1L2 APOA1 APOE CD63 CSF1R CTH CTSB CTSD CTSS CTSZ EPHX1 ETNPPL HEXB IDI1 LMCD1 PSAT1 SARDH SLC1A2 SLC20A2 SLC3A2 SLC7A10 SLC7A11 SLC7A3 SLC7A5 SLCO1C1 SNTA1 TNC TST TTYH1
